Source: Rummagene, which extracts columns of genes from supplementary tables. Genes are given as human symbols even where the study used another organism, and not in the table's order.

Genes (5): BAG6, C6orf47, CLIC1, GPANK1, PRB3
Column: viruses-08-00118-s001.docx-0-Primer
Caption: of cDNA during PCR, we checked that all primer pairs amplified with equal efficiency (**Figure S1, Table S1**)  Click here for additional data file

Paper: PMC4848610
